Gene lists read by software from the paper's tables and supplementary files (Rummagene). Names were converted to human gene symbols, whatever the organism studied; row order is not kept.

Genes (24): B3GNT4, IGF1R, GCKR, MAP4K2, SLC17A3, STC1, SLC2A9, MAF, SLC22A11, VEGFA, LRP2, SLC22A12, HNF4G, SLC17A1, RREB1, NFAT5, ALDH16A1, ABCG2, TMEM171, INHBB, PDZK1, SLC16A9, PRKAG2, HLF
Column: ncomms8041-s6.xls-Sheet1-Unnamed_1; ncomms8041-s2.xls-Sheet1-Unnamed_4
Caption: Supplementary Data 5Results for the association analyses of gout and serum urate levels (the gout samples) in our stage 1 dataset for the previously reported SNPs

Genes (27): SLC22A11, TRIM46, PRKAG2, SLC22A12, IGF1R, SLC16A9, SLC17A3, ABCG2, SLC2A9, ATXN2, HNF4G, CARMIL1, A1CF, OVOL1, GCKR, PDZK1, ORC4, BCAS3, SF1, INHBC, UBE2Q2, SLC17A1, BAZ1B, MAP4K2, NRXN2, HLF, LRP2
Column: ncomms8041-s2.xls-Sheet1-Unnamed_5
Caption: Supplementary Data 1The loci identified in the previous GWASs for serum uric acid levels, urate levels and gout

Paper: PMC4479022
